Gene lists read by software from the paper's tables and supplementary files (Rummagene). Names were converted to human gene symbols, whatever the organism studied; row order is not kept.

Genes (8): CSF2, CXCL9, IL22, IL25, IL27, IL4, IL5, IL6
Column: CAM4-13-e7370.nxml-TABLE_3-Unnamed_0

Genes (26): CCL2, CCL5, CCL7, CSF1, CSF2, CSF3, CXCL1, CXCL8, CXCL9, EGF, FGF2, IL10, IL13, IL15, IL17F, IL18, IL2, IL22, IL25, IL27, IL3, IL4, IL5, IL6, IL7, IL9
Column: CAM4-13-e7370-s001.docx-0-Unnamed_0

Paper: PMC11157197
